Paper: PMC9522861
Source: Rummagene, which extracts columns of genes from supplementary tables. Genes are given as human symbols even where the study used another organism, and not in the table's order.

Column: 42003_2022_4003_MOESM11_ESM.xlsx-GW9-Gene_names
Caption: screening standard to reduce screening errors caused by a low LFQ intensity. At GW **9**  Supplementary Data 9
Genes (282): TCEAL4 COMMD9 GOLGA2 ZC2HC1A MTCH1 DPP6 SORT1 TRAPPC8 MRPL49 RBM15 SAMM50 PGAM5 RAPH1 AGTPBP1 UNC119B DMD TMEM97 DLG2 WASHC5 FAM3C DHX16 NIF3L1 STAT3 COA6 FOXK2 CYB5R1 NPTN PURB SPCS3 LY6H AGO3 TMEM201 LRRC4B CBX1 SP1 AAK1 BABAM1 MAP2K2 TMEM33 CRYZL1 TUBB2A SEC11A FDXR BRD4 TIMCC TOM1 UBE2G1 MAPK7 MID1 CLPTM1 MLST8 PTBP3 CCS IDE USP3 ACTL6B CKMT1A WBP2 VPS50 PFDN4 AP3M2 PKD1 PPL HTRA2 TM9SF4 DOCK1 RBM15B CLCC1 PGP AFG2A EBNA1BP2 TRIM46 EXOSC9 MYD88 RAF1 UBE2H SUN1 ACOT13 FKBP15 DHX57 WDR3 NRBP1 PDLIM3 SSU72 LMAN2 ABR STX5 TIMM9 PDCL3 CEND1 PEX19 ARPIN SLU7 FLYWCH2 PMM2 TRMT10C SEC63 MMS19 CNPY3 PCYT1A MOB3A DHRS7 UTP20 PRPF38B CNIH4 EVL AACS GIGYF2 CSTF2 TTC1 SQLE CNOT9 REEP1 BOP1 DVL2 MACROD1 SELENON TPM1 DAAM1 ARPC5 STK24 DMRTA2 MRPL47 CSTF3 FIBP ANKS1A PRRT2 GOSR2 SF3B4 LEMD3 PKIA DIRAS2 UBE4B WDR44 NAXD RAB6B INTS3 NDUFS5 EPHA4 GLRX VSNL1 RAI1 MRPS7 GSDME FNTA THY1 CSNK1E NUP37 GNB4 NELL2 PI4KA KIFBP MYDGF IFT25 CHMP6 GMPPB ATP6V0A1 DNAJC5 ATXN7L3B CHAF1A ADO GCDH VPS16 APBB1 TSC22D2 KAT7 TSC2 ATP6V1F NDUFA13 ARG2 EIF4EBP1 PDE6D STX4 PPIP5K2 XXYLT1 SFXN5 STK39 RABL3 PREB AGL CHID1 PAG1 ZC3H18 ITFG1 GNAZ ROBO2 LLPH PPIL4 TMEM35A SLC1A4 NLN FRG1 AP3B2 ASH2L CRTC1 CDKN1B KAT8 POLR2G VPS33B NDRG1 RDH14 ANXA3 C9orf78 VCPIP1 RAB3D DNPEP GSTK1 RUNDC3A PDPR RBPJ GNG5 DNTTIP2 P4HA1 MEAF6 TEX10 MTPAP SOX11 INTS7 TMEM245 SUMF2 PWP2 PTGDS ZNF609 EHMT2 SYNJ1 ARMH3 CPPED1 RAB2B CLCN6 LAMP2 ACAD8 GALC INSR ROCK1 MRPL38 FOXG1 RRAGD TMEM222 TBC1D17 CLNS1A CKS1B ENY2 RPS29 GNA11 DST ALDH18A1 ASPSCR1 PARVA PPP2R5B TIMM8A APP RBBP5 DNAJC2 ARRB1 RALGAPA1 SSR3 HECW1 RBP4 FAM169A RTN3 OARD1 WAPL SMAP1 ANKLE2 NDUFS6 TIMM13 AHDC1 DDRGK1 ADCY9 WDR5 PLEKHA7 NEMF HS2ST1 FAM162A CLPP GGA1 CLUH LIMD1 ATXN3 GAMT CRBN ZEB1

Column: 42003_2022_4003_MOESM11_ESM.xlsx-GW11-Gene_names
Caption: screening standard to reduce screening errors caused by a low LFQ intensity. At GW **9**  Supplementary Data 9
Genes (273): NDUFA3 RABGEF1 AAMDC NDUFB10 UPF3B CHAF1A ARID1B NUP107 DCPH1 SPCS3 HMG20A FABP6 SUMF2 SPTLC1 BABAM1 EPN2 DMRTA2 PAG1 UTP20 FAHD1 ACOT13 COL1A1 PTCD3 LRWD1 SMYD5 CAND2 RAB11FIP1 TCEAL4 BID MOB3A FAM107B EIF4EBP2 PUM2 ROMO1 CHMP7 UNK NUP37 COMMD10 NFYC NAA25 SMARCD3 RBBP5 SLU7 F8A1 PEX11B PEX19 HELLS GOSR2 MYO5B CAMSAP1 MYD88 BRD4 CLCN6 FMR1 ALCAM RAB3D STK38 HECTD3 CNTNAP2 PRAF2 CDS2 PMPCA PTBP3 TTN PRKCI WNK1 COG3 NDUFAF2 CDON NIBAN2 ARG2 OLFML3 CLPP CRYZL1 P4HA1 THY1 CHID1 CTDSPL2 TRIM46 SLC4A1 SLC44A2 ARFGEF1 ATP5MK TSR1 WDR11 ROBO2 RBMXL1 WAPL PLS3 SLC1A4 AGO3 PLEKHA7 DHX57 PPIP5K2 NTM PPP1R18 AHDC1 FOXK2 L2HGDH RASA1 STAT3 MICOS10 C19orf25 WASHC4 RBM28 POLR2M GFAP TBL2 NAA35 STXBP3 WDR33 TRAPPC8 TSLIG3A ASAP2 NCAPH RBM22 UFD1 CSTF3 SCRN3 TUBGCP2 ELMOD2 POLR2D NFYA MRPL47 ATP5F1D TBL3 IGFBPL1 WASHC5 ADISSP POLE3 KIFBP CLSTN1 IARS2 RAB13 CIZ1 ATP6AP1 GGA1 DDX19B NDUFB8 CCDC47 NHERF1 AHCTF1 USP3 C9orf78 EMC3 ERO1A DNTTIP2 ZC3H15 KAT8 SKIC3 TAOK1 DDI2 NECTIN2 MEN1 RNGTT COL6A3 AGAP1 TIMCC UAP1 STAT5B PLEKHA5 ZC3HAV1L ROCK1 COMMD8 ARMH3 ZEB1 VPS25 ZC3HC1 GNG3 CRB2 DNAJC13 ALKBH5 KCTD15 CD276 SELENON RAD23A OSBPL11 RBPJ MTR SUN1 FKBP15 SETMAR TOMM34 H1-3 PRCP UQCR10 TIMM9 OTULIN PWP1 SP1 VPS13C TBCE PTGDS UBE2T ERI3 MED22 MRPS7 PTGFRN PREB CNOT9 CHMP1B TXNL4A TBC1D17 PDE4B PSME3IP1 SELENBP1 SPECC1L STUB1 ADO ABCF2 MRPL49 SLC35F1 NUP50 NOVA1 RBBP9 DAAM1 AGO2 PDLIM3 PPID ACAD9 THBS1 CSTF2 POLR1C ATPAF2 SSU72 HYPK EXOSC6 GRWD1 ATP13A1 DHRS7 SOX11 ZMYM4 PES1 XXYLT1 GRIK3 NR2C2 IPO11 TP53I11 PTGR3 LAMTOR3 MMS19 DR1 DPP9 LYAR NUDT2 RIF1 EPHA4 EXOSC9 DERL1 CLUH STX5 PTRHD1 JMJD6 TSPYL5 ATP5MF GALC VCPIP1 RPL26L1 THUMPD3 DIRAS2 NARS2 AMPH GTPBP4 TCF4 DDR1 SDHC LRRFIP2 CKMT1A INPP4A ASF1A ANKLE2 GOLGA3 PLXNB1

Column: 42003_2022_4003_MOESM11_ESM.xlsx-GW13-Gene_names
Caption: screening standard to reduce screening errors caused by a low LFQ intensity. At GW **9**  Supplementary Data 9
Genes (282): SCAMP3 HTRA2 TP53I3 WDR7 MAP1LC3A COL4A2 THOC1 DLG3 PIK3C2B ALCAM RBM15 RBM22 PGP NDUFS6 SLC7A5 TXLNA ALKBH5 SNCB ASCC3 CD276 MORF4L1 MCMBP RNF40 TOLLIP CHMP1B IDE RABL3 EIF1B SPAG9 GABRB3 POLD3 EBP RNGTT GINS4 ATP2B2 ZC3H11A PHF14 RBBP5 TP53I11 DCK UBE2Z GCSH DPF2 CPLX2 COL12A1 MTPAP TTN CCDC47 MICOS10 UBP1 GRIK3 CLINT1 FLNC SMYD5 MSMO1 SORT1 GNG10 IVD HMG20A PCSK1N RAPH1 ZEB2 KNG1 STAT5B DVL2 LRRFIP2 FAT4 SRPRB MCRIP1 SPECC1L TSPYL5 TBL2 DLG4 ANXA3 TIMM9 PWP1 GCLC UFD1 CDKN2AIP AK3 FAM107B HM13 SYNJ1 SETMAR NELL2 PPP1R8 NARS2 PLG PPIL4 TOM1 PUS7 AP1S1 VKORC1L1 CD47 DOCK1 MIX23 COQ9 TBL3 LIMA1 GTF2F2 ARID1B DNAJC2 BRSK2 MTMR2 SSR3 GLUL DHRS7 FAM120A ZC3H18 ARIH1 PPP1R1B PDE12 FAF1 RHOG RNASEH2A TCF4 PPL MAP4K5 ATP6V1G1 FLYWCH2 GTPBP4 DNPEP SULT1E1 LUM FRG1 GSTK1 CADM2 QTRT1 KIF11 LDAH ASPSCR1 PLPPR3 ERLIN1 OGN PPP1R18 TRIM46 NENF ITGB8 GGA1 ARPIN HS2ST1 HIRIP3 CNTNAP2 RALGAPA1 NR2C2 IFT27 ATPAF2 AACS CEP97 CLNS1A NDUFA3 GET4 NUP54 TRIR UBE2H GOSR2 OSGEP RNASEH2C SNAPIN COL1A1 ERI3 TENM4 SPCS3 ATXN2 COL6A3 RER1 GPC6 ACAD9 GMPPB SUMO1 MAP2K2 TSR1 TRIP13 ACOT13 EPHB2 ADO PI4KA GJA1 IER3IP1 PES1 NDUFB5 RAB13 RNF20 PSMB7 LAMC1 IK JMJD6 PRRT2 DDR1 UBE2G1 ELAC2 MAD2L1 NHERF1 AHDC1 BRD2 FAM162A COLGALT1 MYL6B NIFK BCL2L13 LEMD3 SEC24A RIDA COA6 SMARCD3 AAMDC HEBP1 NAGA UNK APOE SEC62 SERPINF2 ATP6AP1 TTC1 CTSC ATP2B1 PPM1A LZTS1 HECW1 KIFC1 IRF2BP2 OGFR AS3MT TIMCC MMUT PTGDS IDH3B UBE2T WASHC5 AKAP8L TPX2 COL1A2 KIT CLPP TIMM8A RBX1 ARPC1B ARFGAP2 EHMT1 SCGN PARVA ASH2L EIF2B2 STXBP3 CUL4A APIP TAOK1 SYNRG MYBBP1A COA3 RBMXL1 AQR NF1 PRPF38B PSME3IP1 GFM1 INTS7 WDR44 DRG2 PDPR MYT1 LMAN2L PACSIN2 GMPR2 AIMP2 IDH3G SORBS2 VPS4B RASSF2 ZC3HAV1L VWF OPTN KIF15 TAX1BP3 BRI3BP CEND1 ITIH2 POLR2G AP3M2 ARL1 IPO11 NUP50
